Gene lists read by software from the paper's tables and supplementary files (Rummagene). Names were converted to human gene symbols, whatever the organism studied; row order is not kept.

Genes (5): CD44 EPCAM ITGA6 PROM1 RPL22
Column: HEP-76-1617-s001.docx-1-Gene
Caption: subjected to hydrodynamic tail vein injection of plasmids, as described previously and detailed in **Supporting Materials and Methods**  Supplementary Material  Click here for additional data file

Paper: PMC9790564
